Paper: PMC7021700
Gene lists read by software from the paper's tables and supplementary files (Rummagene). Names were converted to human gene symbols, whatever the organism studied; row order is not kept.

Column: 41598_2020_Article_59537.nxml--Symbol
Caption: UGS is composed of 7 individual components including Uncaria sinensis (C**1**)  Herbal composition of UGSC1C2C3C4C5C6C7CompositionC1 + C2C3 + C4C5 + C6
Genes (6): C2, C3, C4A, C5, C6, C7
